Gene lists read by software from the paper's tables and supplementary files (Rummagene). Names were converted to human gene symbols, whatever the organism studied; row order is not kept.

Genes (225): DUSP14, TRIM29, KLF4, SFRP1, RB1, IL6, BAK1, LDHA, ABI3BP, PREP, GYS1, PER1, IL1A, OPN3, TFAP2C, PFN2, CXCL1, ZFP36L1, NFE2, IFI44, IRF1, CTHRC1, EGR1, PPP1R15A, SLC2A3, B4GALT1, CCN1, DDB2, CSF2RB, YRDC, GFPT2, CTH, DDIT4, DKK1, TOB1, SESN1, DPYD, FAP, CASP4, SEC14L1, FUCA1, RELA, DST, PLAC1, BAX, TGFBR3, ADM, TNNC1, MATN3, PECAM1, EGR2, FSTL1, IL15, CCL2, NID2, NDRG1, ITGAV, VEGFC, LOX, ANXA1, BAIAP2, VTN, ATF3, DGKA, LAMC1, P3H1, ALDH1L1, VCAM1, A2M, MMP8, LEFTY2, KIF13B, PDGFA, H2AJ, CXCL6, LMO2, REL, NFIL3, EDN1, TAP1, CCNA1, RPS27L, SOCS3, WWP1, TNFAIP6, SNCA, F11, PNRC1, LITAF, C1R, PLAT, CCN5, RALGDS, IER5, COL5A2, MAGEE1, DUSP4, GSN, BPGM, BNIP3L, DUSP6, SAMD9L, CPE, EPHA2, FGF13, EFNA1, IFIT1, CITED2, GPNMB, YPEL5, RAD51C, SLC25A28, ABCA3, IL15RA, PDGFC, FEZ1, AQP3, ZBTB16, PERP, RELB, PLAU, CD38, NFKB2, PPP2R5B, ABCC5, PRKAB1, KLF10, C1S, FGG, BTG2, ACTA2, TAGLN, NCOA3, APLP1, PCNA, EMP3, ADA, SLC16A6, TSPYL2, PLK3, SLIT3, SSPN, CSRP2, SLC2A1, IRAG2, REG1A, JAG2, PTGER4, COL12A1, COL16A1, PITPNC1, APAF1, SMOX, UCP2, PDE4B, TPM1, F2R, NNMT, MPP1, CAST, KCNJ8, IL18, FDXR, ROCK1, SULT2B1, MAFF, RAPGEF3, IGFBP3, SDC4, ERBB2, STAT4, TRIP10, LAMA3, FBXO9, AKAP12, CDKN2A, IL7, ST6GALNAC2, GADD45A, SLC19A2, UPP1, ANXA10, BANK1, SCUBE2, LRP1, CASP9, COL5A1, USP11, WFS1, COL5A3, SPTB, SERPINE2, LAMA2, CLCF1, PROCR, PTBP2, HRAS, NFKBIA, RNF31, PTX3, CASP1, CALU, PRKAR2B, KCNN4, BTG3, MMP1, TNFRSF11B, RGS16, SPP1, FBLN1, LOXL2, TNNI1, GBE1, BIRC3, CD9, PARP12, SATB1, SLC6A8, FGA, SLC6A9, CTSV, EMP2, DDIT3, GNG11, FAS
Column: pone.0181342.s006.xlsx-Sheet1-Gene_Symbol
Caption: A list of gene sets and gene symbols elected by GSEA (A549-FL vs A549).(XLSX)  Click here for additional data file

Genes (178): ST6GALNAC2, LAMA3, TIPARP, ABCA3, ANXA2, NDRG1, TFAP2C, B4GALT7, SERPINA1, ACTG2, ICAM2, TANK, MAGEE1, RBM4, AMIGO2, KDELR3, G0S2, SLC16A3, LAMC2, GBE1, SRPX, SPRY2, UGP2, TNFRSF9, DDIT4, AHNAK, FBP1, IFIH1, ADM, RNASEH2A, SOD2, HPRT1, VIM, P3H1, PYGL, NOL3, LDHC, OPN3, LRIG1, PGM1, SPAG4, CXCL1, PGK1, BTG3, TNFRSF12A, TAGLN, IGFBP2, DUSP6, AGER, DUSP1, MARCKS, PDGFC, MMP1, CSRP2, CHST4, S100A4, PERP, PCP4, PLPP1, INHBA, BTC, MYB, CTHRC1, MT1E, SLC37A4, ATP2B4, ALG1, PDE4B, PTPN2, MIF, AGL, TNIP1, HMMR, CFLAR, MT2A, CTNNA1, TNC, SLC2A1, DCN, NMU, IL6, PRDX5, CITED2, SLC39A8, EFNA1, HACL2, EXT2, MDK, PLAC1, HOXB9, JAG1, IL7, AKT3, IL32, CSF2, TES, WSB1, P4HA2, BNIP3L, NR4A3, CD9, SATB1, PNRC1, LOXL2, ME1, KIF20A, SOCS2, SNAI2, CTSZ, NAGK, PTX3, PSMB8, MMP9, CKB, PHKA2, CCNA1, TLR2, GNG11, ERO1A, IMPA2, NFKBIA, SDC4, FARP1, VEGFC, TPST2, TGFBI, DST, ACTN1, CCN1, MUC1, PKLR, RARS1, IL4R, CDH1, WFS1, PAM, NECTIN2, DSC2, ID2, ICAM1, CDKN1B, ADAM19, HAS1, PLXNB1, COL12A1, TRIM29, GFPT2, GADD45A, TST, G6PD, XYLT2, GFUS, LDHA, FLNB, LOX, AREG, ACTA2, NEXN, EDN1, GNAI1, KLF2, DDIT3, PLOD3, KCNN4, LAPTM5, CTH, B4GALT1, PFKP, ERRFI1, COX6C, GPC1, GLRX, DCBLD2, ADORA2B, ITGAV, B4GALT2, EREG, CTNND1
Column: pone.0181342.s007.xlsx-Sheet1-Gene_Symbol
Caption: A list of gene sets and gene symbols elected by GSEA (H441-FL vs H441).(XLSX)  Click here for additional data file

Paper: PMC5546599
